Paper: PMC11057882
Source: Rummagene, which extracts columns of genes from supplementary tables. Genes are given as human symbols even where the study used another organism, and not in the table's order.

Column: 196e558.nxml-Table_1-Affected_gene
Genes (6): ALK, BRAF, EGFR, MET, RET, ROS1

Column: 196e558.nxml-Table_2-Target_gene
Genes (5): ALK, BRAF, EGFR, MET, RET
